Paper: PMC4355981
Gene lists read by software from the paper's tables and supplementary files (Rummagene). Names were converted to human gene symbols, whatever the organism studied; row order is not kept.

Column: koni-03-e954893.nxml--gene
Caption: and LATEKSRW binding to HLA-B*57:01 with high affinity in the melanoma cell line A-375 (**Table 4**)  Neo-epitope candidate catalog. Shown are example database (source) entries indicating non-synonymous point mutations in known cancer-related genes producing neo-epitopes predicted to bind the respective HLA allele with high affinity (IC50 less or equal than 500 nM) and one example with the greatest in binding (predicted IC50 value of mutated vs wild-type peptide, denoted as Δ)MAGEC1TP53BRAFKRASPTENBRCA1BRCA2CECR2
Genes (8): BRAF BRCA1 BRCA2 CECR2 KRAS MAGEC1 PTEN TP53
